Paper: PMC9133407
Source: Rummagene, which extracts columns of genes from supplementary tables. Genes are given as human symbols even where the study used another organism, and not in the table's order.

Column: Table2.XLSX-pyroptosis_gene-Genes
Caption: Click here for additional data file
Genes (33): CASP6 NOD1 CASP3 GSDMC ELANE IL6 CASP1 NLRP6 IL1B NLRP1 PRKACA NLRC4 GSDME IL18 GPX4 TIRAP NLRP7 CASP5 SCAF11 PYCARD CASP9 CASP8 AIM2 GSDMB PJVK TNF NOD2 NLRP3 CASP4 GSDMD PLCG1 GSDMA NLRP2

Column: Table1.XLSX-ICGs-Immune_checkpoint_genes
Caption: Click here for additional data file
Genes (79): CD274 TNFSF18 HLA-G VTCN1 CD160 BTLA KIR3DL3 KIR2DL5B BTN3A1 CD28 CD86 CD226 LAG3 TNFSF9 HLA-DOB CD27 SIRPA HLA-F BTNL9 HLA-DRB3 TNFRSF18 PDCD1LG2 KIR2DS1 HLA-DRA CD276 HLA-E HLA-B TIGIT HLA-DRB5 CD80 PVR HLA-DPB1 TNFRSF9 LGALS9 KIR3DL1 PDCD1 CD209 KIR2DS2 TNFRSF14 BTN2A2 HLA-DPA1 KIR2DL2 KIR3DL2 ICOS HLA-C CTLA4 KIR2DS3 BTNL3 ADORA2A HLA-A HLA-DRB1 KIR2DS4 VSIR IDO1 KIR2DS5 CD70 HLA-DOA HLA-DQB1 KIR2DL1 CD96 BTN2A1 HLA-DQA1 CD47 TNFRSF4 HLA-DMB TDO2 CEACAM1 ICOSLG KIR2DL4 KIR2DL5A CD40 TNFSF4 HLA-DRB4 TNFSF14 HAVCR2 HLA-DMA CD40LG KIR3DS1 KIR2DL3
